Source: Rummagene, which extracts columns of genes from supplementary tables. Genes are given as human symbols even where the study used another organism, and not in the table's order.

Genes (5): DHFR DUT HSP90B1 PCNA SMC2
Column: main.nxml--Module_VII_Magenta
Caption: and main functions of each module, are discussed below, which are all shown in **Table 2**  Hub genes of key modulesCD4 + THBA1HSPA1ATRGV5HSPA1BCXCR4

Genes (5): CA2 H1-5 MMD PLA2G12A RUFY1
Column: main.nxml--Module_III_Blue
Caption: and main functions of each module, are discussed below, which are all shown in **Table 2**  Hub genes of key modulesCD4 + THBA1HSPA1ATRGV5HSPA1BCXCR4

Genes (5): ANXA2 ANXA5 CTSH PPT1 RGS18
Column: main.nxml--Module_VI_Brown
Caption: and main functions of each module, are discussed below, which are all shown in **Table 2**  Hub genes of key modulesCD4 + THBA1HSPA1ATRGV5HSPA1BCXCR4

Paper: PMC9250167
